Paper: PMC7953903
Gene lists read by software from the paper's tables and supplementary files (Rummagene). Names were converted to human gene symbols, whatever the organism studied; row order is not kept.

Column: fonc-11-616079.nxml--Mitophagy_regulator
Caption: overexpress additional genes to evaluate the function of target genes in pancreatic tumorigenesis ( **Table 1**)  Mitophagy regulators in PDACBNIP3LPINK1PRKNHMGB1TP53
Genes (5): BNIP3L, HMGB1, PINK1, PRKN, TP53
